Paper: PMC10699107
Gene lists read by software from the paper's tables and supplementary files (Rummagene). Names were converted to human gene symbols, whatever the organism studied; row order is not kept.

Column: FEB4-13-2273-s002.xlsx-up-regulated-GeneSymbol
Caption: 4 (SFRP4), Cadherin 19 (CDH19), and Desmin (DES) was significantly reduced in ECRSwNP. Table **S3**  Table S3. Gene quantification and differential analysis list  Click here for additional data file
Genes (545): ABCB6, ABCC1, ABCC5, ABL2, ACE, ACP3, ACTN1, ADAM8, ADAMTS12, ADAMTS18, ADAMTS4, ADAMTS9, ADCY3, ADCY6, ADGRE1, ADGRE3, ADGRG3, ADGRL1, ADGRL4, ADH1C, ADORA3, AFAP1, AHDC1, AJUBA, AK5, ALAS1, ALOX15, AMOTL2, ANO1, AOPEP, AP2A2, APOBR, APOLD1, ARAP3, AREG, ARHGAP1, ARHGAP23, ARHGAP35, ARHGEF15, ARHGEF40, ARRB1, ASAP1, ATF3, ATF7, ATN1, ATP11A, ATP1B3, ATP2A2, ATP6V0A1, ATRN, AVPI1, AXIN2, B4GALT1, BATF3, BCAM, BCL6B, BCORL1, BDNF, BEST1, BGN, BHLHE40, BICD2, BMP4, C11orf21, C1QTNF9, C1orf74, C5AR1, C5AR2, C9orf40, CACNA1C, CACNA1D, CAMK1, CAMK1D, CAMK2G, CAMKK1, CAMKK2, CASKIN2, CCDC85B, CCL13, CCL23, CCL24, CCL26, CCN1, CCN2, CCR3, CD1C, CD1E, CD200R1L, CD300LB, CD300LF, CD34, CD36, CD44, CDC42BPB, CDH13, CDH26, CEBPE, CEMIP, CEP295NL, CFI, CH25H, CHRD, CHST3, CISH, CLC, CLDN5, CLEC12A, CLEC4G, CMIP, CNTN1, CNTN3, COL15A1, COL18A1, COL6A1, COL6A2, COL6A5, COL6A6, COL7A1, CPA3, CPA6, CPLX2, CPM, CS, CSRNP1, CST1, CTDSPL, CTSC, CUEDC1, CUX1, DAB2IP, DACH1, DAGLA, DEPDC5, DGKD, DHCR7, DIP2B, DLL4, DNM1, DOCK5, DOCK6, DOK6, DPEP2, DSC2, DUSP1, DUSP7, DVL3, EBF4, ECEL1, ECM1, EEF2K, EEPD1, EFR3B, EGFL6, EGFLAM, EGR1, EGR2, EGR3, EHD2, ELOVL5, ENO1, ENOX1, ENTPD5, EPHA2, EPN2, EPS15L1, EREG, ESAM, ETV1, F2R, F2RL2, F2RL3, FAM110C, FAM110D, FAM222B, FASN, FBLN1, FCER2, FDFT1, FES, FETUB, FGF1, FHL3, FJX1, FLNA, FLNB, FLVCR1, FN1, FNIP2, FOSB, FOSL2, FOXJ2, FRMD8, FRRS1L, G6PD, GAPT, GATA1, GCSAML, GDNF, GFI1B, GFOD1, GIPC3, GIT1, GPC1, GPI, GPR4, GPX3, GRB10, GSDMA, GSN, H6PD, HBEGF, HDC, HEG1, HGSNAT, HIP1, HK2, HK3, HLA-DQA1, HLA-DQB1, HLA-DRA, HLA-DRB3, HLX, HMGCR, HPGD, HPGDS, HRH1, HRH4, HS6ST1, HSD17B13, HSPA2, HSPG2, IL10, IL17RB, IL33R, INO80C, IPCEF1, IQCN, ISYNA1, ITGA2B, ITGAM, ITGB3, ITPKC, ITPRIP, JAG2, JAML, JCAD, JUNB, KCNC4, KCNJ16, KDM6B, KIF21B, KITLG, KLF2, KLF4, KLHL29, LAMA5, LAMB1, LDLR, LFNG, LGALS12, LGR5, LIF, LIPE, LIPN, LOXL2, LOXL4, LPCAT2, LRP1, LRP12, LRRC15, LRRC32, LRRC8A, LRRTM3, LTB4R, LUZP1, MACF1, MAP3K6, MAPK8IP3, MAPKAPK3, MASP1, MAST2, MAT2A, MATN2, MGAT4B, MGLL, MID2, MINK1, MMP19, MMP25, MMS19, MRC1, MS4A3, MTCL1, MTCL2, MXD1, MYADM, MYC, MYH9, MYO10, MYO1C, NAV1, NBPF15, NCF2, NCKAP5, NCKAP5L, NCLN, NCOR2, NDST1, NECTIN1, NEK6, NEURL1B, NFAT5, NFE2, NFIC, NFIL3, NHSL1, NHSL2, NIBAN2, NLRP12, NOS2, NOS3, NOTCH1, NOTCH3, NR2F2, NR4A1, NR4A3, NRARP, NRG1, NT5DC2, NTRK1, NUAK1, OBSCN, OLIG1, OLIG2, OLR1, OSM, OSMR, OXER1, OXTR, PABPC3, PADI4, PAPPA, PCSK1, PCSK6, PDGFA, PEAR1, PER1, PEX6, PGD, PHACTR3, PHACTR4, PHF8, PHLDB1, PIEZO2, PIK3R2, PIK3R6, PIM1, PIP5K1C, PLA2R1, PLAAT5, PLAUR, PLCB2, PLEC, PLEKHG3, PLVAP, PMCH, PNPLA1, PNPLA6, POGZ, POLR1A, POSTN, PPARGC1B, PPP1R13L, PRG2, PRKACA, PRKCA, PRKDC, PRMT2IP, PRR5L, PRSS33, PRSS36, PTAFR, PTCHD4, PTGDR2, PTGS1, PTPN14, PTPRQ, PTPRS, PVR, PXN, PYGL, R3HDM2, RAB44, RAPH1, RASGRP4, RCAN1, RFLNB, RGS2, RGS4, RGS5, RHOB, RIN3, ROBO4, RUNX1, RUSC1, RXRA, SACK1D, SCARB1, SCN2A, SCN9A, SEC14L1, SEC14L3, SELENON, SEMA5A, SEMA6A, SEMA6B, SEMA6D, SEMA7A, SERINC5, SERPINB10, SERPINB2, SERPINE1, SERPINE2, SF1, SGSM2, SH3PXD2A, SHANK3, SHROOM2, SIGLEC10, SIGLEC6, SIGLEC8, SIN3B, SIRPA, SIRPB2, SKI, SLC10A6, SLC12A6, SLC12A8, SLC18A2, SLC24A3, SLC25A3, SLC26A6, SLC29A1, SLC2A3, SLC36A1, SLC39A14, SLC44A2, SLC45A3, SLC4A3, SLC6A1, SLC6A4, SLC7A8, SLC9A1, SLCO3A1, SLIT3, SLX4, SORBS3, SORL1, SOX13, SPRED2, SPRY1, SPRY2, SPRY4, SQLE, SREBF2, SRF, SSH1, STARD4, STMP1, STX3, STXBP5, SUCNR1, SUSD1, SYCP2L, SYNGR1, SYNPO, TACR1, TAMALIN, TANC2, TAX1BP3, TBC1D2, TBC1D9B, TCF7L1, TEAD4, TET3, TEX15, TFAP2B, TGFBI, THBD, THBS1, TIAM1, TKT, TMCC2, TMEM132A, TMEM132E, TMEM154, TMEM164, TMEM273, TMEM44, TMEM71, TMEM87B, TMIGD3, TMPRSS5, TNFAIP1, TNFSF18, TNRC18, TNS1, TNS4, TOM1L2, TP53INP2, TPSD1, TREM2, TREML2, TRERF1, TRIM3, TRPC6, TRPM6, TSHZ3, TTC28, TTC7B, TTPA, UGT2A1, UGT2A2, UNC5B, UPP1, VCL, VWA1, WASF1, WASF2, WIZ, WNK1, WNT4, WSB2, WSCD2, YLPM1, ZC3HAV1L, ZFHX3, ZFP36, ZMAT4, ZNF423, ZNF445, ZNF469, ZNF69, ZNF697, ZYX

Column: FEB4-13-2273-s002.xlsx-down-regulated-GeneSymbol
Caption: 4 (SFRP4), Cadherin 19 (CDH19), and Desmin (DES) was significantly reduced in ECRSwNP. Table **S3**  Table S3. Gene quantification and differential analysis list  Click here for additional data file
Genes (451): A1CF, ABCA1, ACBD7, ACSL5, ACTR6, ADAMDEC1, ADPRM, AK7, AK9, AKAP14, AKAP3, ALDH1L1, ALK, ANGPTL1, ANGPTL7, ANKRD22, ANKRD36, ANKRD49, APOBEC3D, APOBEC3G, APOBEC4, APOL1, APOL2, APOL4, APOL6, ARMC3, ATP10B, B2M, B3GALT2, BATF2, BBOF1, BBS12, BCAT1, BPIFA1, BST2, BTLA, BTN3A1, BTN3A2, BTN3A3, C1QB, C1orf87, C3, C3orf38, C5orf15, C7orf57, CADM3, CALHM6, CALN1, CAPS2, CAPSL, CASP1, CASP4, CASP5, CASP7, CATIP, CBLN1, CCDC148, CCDC181, CCDC74B, CCL20, CCNB3, CCP110, CCR5, CD160, CD2, CD300E, CD3D, CD3E, CD8A, CDCA7, CDH10, CDH12, CDH19, CDH7, CEACAM6, CEP120, CERS4, CETN2, CFAP141, CFAP161, CFAP206, CFAP263, CFAP43, CFAP45, CFAP52, CFAP53, CFAP54, CFAP57, CFAP58, CFAP65, CFAP77, CFAP90, CFAP91, CFAP95, CFAP96, CHI3L1, CHST4, CIMAP1B, CIMAP3, CIMIP1, CIMIP5, CLEC2B, CNPY2, CNTN5, COMMD3-BMI1, COXFA4L3, CP, CR1L, CRISP2, CSF3, CXCL10, CXCL11, CXCL5, CXCL6, CXCL9, CYP24A1, CYP2F1, DAPP1, DAW1, DCDC1, DDIT4L, DDO, DDX60, DEFB1, DES, DEUP1, DHX40, DNAAF11, DNAAF19, DNAAF4, DNAAF6, DNAH5, DNAH7, DNAI1, DNAI2, DNAI3, DNAI7, DNAJB13, DNAJC12, DNER, DOC2A, DRC1, DRC10, DRC2, DTHD1, DUOXA2, DYDC2, DYNLT1, DYNLT2B, DZIP3, EBI3, ECT2L, EFCAB10, EFCAB7, ENKUR, EOMES, EPSTI1, ERC2, ERICH2, ETV7, EXOC3L4, FABP6, FAM174A, FAM81B, FANK1, FASLG, FCGR1A, FCGR3A, FCGR3B, FCRL4, FCRL6, FDCSP, FLG2, FOXJ1, FSTL5, FUT2, FYB2, FZD8, GAS2L2, GBP1, GBP2, GBP3, GBP4, GBP5, GDA, GET1-SH3BGR, GIMAP1, GIMAP1-GIMAP5, GIMAP4, GIMAP5, GIMAP7, GIMAP8, GLRB, GLYATL2, GOLM1, GPR162, GPR18, GPR26, GPRC6A, GRAMD1C, GRID2, GRIN3A, GSDMB, GSG1L, GSTM1, GSTM5, GUCY2F, GZMA, GZMH, GZMK, HACD4, HERC5, HERC6, HFE, HLA-B, HLA-G, HOATZ, HTR4, IDO1, IFI44, IFI44L, IFI6, IFIH1, IFIT1, IFIT2, IFIT3, IFIT5, IFNG, IFT70A, IL12A, IL21R, IL23R, IL26, IL7, IMPG2, IQUB, IRAK3, IRF9, ISG15, ITGAD, JAKMIP2, JHY, JPH3, KCNB2, KCNIP1, KCNJ10, KCNMB2, KIAA1549L, KLHDC7B, KLHL4, KLRC4, KLRC4-KLRK1, KLRD1, KLRK1, KPNA5, LCA5L, LGSN, LOC102725191, LPO, LRRC63, LRRC74B, LRRIQ1, M1AP, MAK, MAP3K19, MATCAP2, MCMDC2, MCOLN2, MCUB, MKS1, MKX, MLF1, MMP12, MMP7, MOGAT2, MORN2, MORN3, MORN5, MROH9, MS4A8, MTNR1A, MTTP, MUC13, MUC17, MUC19, MUC3A, MUC5B, MX1, MX2, MYCBPAP, MYH1, MYH4, MYH6, MYH8, NAALADL2, NALCN, NCALD, NCK1, NEK10, NME5, NMI, NOX1, NPHP1, NPY2R, NRXN1, NUB1, NUP62CL, ODAD1, ODAD2, ODF2L, OFD1, OLFM4, OMA1, ONECUT2, OSCP1, OXNAD1, PARM1, PARP8, PARP9, PATL2, PAX1, PCDH15, PDZK1IP1, PDZRN4, PECR, PIP, PLAAT4, PLAT, PLCH1, PLCXD3, PLEKHF2, PLPPR3, PMP2, PNMA2, PPIL6, PPM1E, PPP2R2C, PRG4, PRKG2, PROM1, PSENEN, PSMB10, PSME1, PTPRR, PTPRT, PYHIN1, RABGAP1L, RARRES1, RFX3, RIBC1, RIBC2, RNF175, RPL36AL, RPRM, RPS9, RRAD, RSAD2, RSPH14, RTP4, RUVBL2, S100A9, SAA1, SAA2, SAA2-SAA4, SAA4, SAMD9, SAMD9L, SAMHD1, SAT1, SAXO2, SCG3, SCN3A, SCN7A, SCNN1G, SEMA3D, SEMA3E, SENP7, SERPINA1, SETD9, SFRP4, SH2D1A, SH3GL3, SHOC1, SLC26A4, SLC28A2, SLC34A2, SLC38A1, SLCO1B1, SLCO1B3, SLFN5, SMCO3, SNTN, SOAT1, SOD2, SPA17, SPAG1, SPAG17, SPATA17, SPATA4, SPEF2, SRD5A3, STAB2, STAT1, STMND1, SULT2A1, SYT5, SYT7, TAP2, TCEAL2, TCTN1, TDRD5, TEKT1, TEKT2, TEX9, TF, TIFAB, TIMP4, TIPE3, TLR8, TMC4, TMC5, TMEM132C, TMEM190, TMEM212, TMEM45A, TMT1B, TNFAIP8, TNFSF10, TNIP3, TRIM21, TRIM22, TTC29, TXLNB, UBE2L6, UBXN10, USH1C, USH2A, USP18, VNN1, VNN2, WDFY1, WDR49, WDR93, WFDC2, WFDC3, XAF1, XKR4, ZBBX, ZBTB6, ZMYND10, ZRSR2
